Source: Rummagene, which extracts columns of genes from supplementary tables. Genes are given as human symbols even where the study used another organism, and not in the table's order.

Genes (5): ACTG1, HSPA1A, ITIH2, MMP9, PON1
Column: v1.xml--Accession_number_a

Paper: PMC4540695
